Paper: PMC13574216
Gene lists read by software from the paper's tables and supplementary files (Rummagene). Names were converted to human gene symbols, whatever the organism studied; row order is not kept.

Column: v1.xml-Table_3-Genes
Genes (7): PLCB4, BAP1, SF3B1, CYSLTR2, GNAQ, EIF1AX, GNA11
